Paper: PMC12202500 (part 1 of 4)
Gene lists read by software from the paper's tables and supplementary files (Rummagene). Names were converted to human gene symbols, whatever the organism studied; row order is not kept.

Column: 43018_2025_963_MOESM7_ESM.xlsx-Fig_4a_scWGCNA_gene_module-Gene
Genes (905): PTK7, AKIRIN2, COL6A1, SWI5, BFSP1, COLQ, NOTCH2, CSRP2, ARHGDIB, FGFBP2, GRPEL1, TMEM86A, MYC, PLPPR4, CA12, AKR1B1, SOD2, RPS15, SELENOO, CXCL9, RABL2B, CLEC16A, TYRP1, NCBP2AS2, KCNK3, CDYL, FRMD4B, MTCP1, RNF43, PCDHB5, F8A1, UBE2T, GNLY, CREB3, OVCA2, TRAPPC4, DOCK6, B2M, TUBG1, AAGAB, TIAM1, OBSCN, MATN2, RPS18, CHUK, TMEM53, PSD4, TNK2, GDNF, HHATL, PGGHG, MYBL1, MRAS, RBBP9, MSRB3, TFPT, RABAC1, PLAAT4, RASGRP2, ZFAND2B, LRMDA, TF, BUB1B, TMEM115, LMNA, DCXR, CUTA, MCM4, TMEM216, TPX2, CX3CL1, CASP2, NCKIPSD, VWA2, MRPL27, DBR1, ZNF460, ZNF808, APCDD1, THEM6, IQCN, EFHC1, TENT5A, APOD, MELK, OSTF1, HLA-DMA, PRICKLE3, ARID2, AKT1S1, LYPLA2, H2AC19, CRB2, SOCS3, HTT, STAT3, ABCA3, MYLK4, ZBTB24, PICK1, NPHP4, GALT, RPS13, TMEM33, PIEZO1, TARDBP, ANXA3, KDM6B, CDK2AP2, PJA1, PAEP, IFITM3, RARB, AMPH, TUBB3, PEX12, EZH2, OLFM1, SERPINH1, ERCC3, APBA2, HDGFL2, ATP5MC1, STOM, RBPMS2, PSMB9, ZNF335, ZNF589, PFAS, STK38L, HLA-DRB1, SNRPD3, CRABP2, HBA2, ALKBH1, FDPS, APEX2, SPIB, FXYD5, TRIP6, MRPS34, IL1R1, ADAMTS2, TNFAIP3, SPTSSB, AGAP3, PEA15, MAGEF1, DIS3L2, DNTTIP1, LSM14B, NOX5, TBC1D17, CYGB, EPHB6, BAAT, NABP1, HPS1, PLEKHG5, SPATA20, PLIN3, UBD, SLC24A4, CDK5R1, NOB1, COL11A1, UBE2A, SPIN3, SRF, ACAD10, CHLSN, SIDT2, DCT, RMND5B, PREX1, GJB1, KCTD9, ICMT, PCED1A, EMP3, SLC7A6, RC3H2, EIF3K, ECRG4, JAM3, ALDH1A3, OMA1, L1CAM, TRIM73, MAN2C1, THOC1, UBXN10, TMSB4X, HSD17B10, ZBTB2, MX1, HOMER3, FSTL3, WDR13, KIF2C, GPT, CDKL1, SEMA3D, DST, OLIG2, PSMF1, THAP8, RALGAPA2, CRTAC1, PARG, GPR153, GPS2, C21orf140, TMEM185A, TMUB2, NAGLU, MBD3, TUT7, TSC2, PRMT1, MZF1, FRAT2, TTC5, NUP188, TOP2A, NUP88, CCNL2, FCER1G, SCAMP4, RASIP1, CSF1R, UNC45A, NHERF1, HLA-DMB, PPP1R3G, MYH14, CDPF1, APOC2, NMRAL1, PRR11, PACSIN1, JPH4, NAA25, NUDC, VAMP2, CERS2, NOL12, MBD6, UBXN2B, RAB3B, IGFBP2, SYNE1, S100A6, MT2A, RFC2, ADIPOR2, TEX264, TRIM28, MED16, RALB, ERP29, ITGB5, MAGEA12, ABCB8, ITGB7, GORASP1, YIPF2, MMP2, GDAP1, THBS2, TMEM222, ZBTB17, OTOA, SIAH2, HLA-DPA1, MRPL15, ZNF20, TMTC2, ARMC6, UNC119, CLPP, STAT5B, TRAPPC1, UBALD2, DTX4, KIF21B, SLC29A1, GBP1, CHST11, RGL3, NIBAN2, TCIRG1, CSF1, LCMT2, SLC37A3, GBP2, FAM120AOS, CDC20, LAMP3, GRIK3, KLF11, GSTP1, INAFM2, FXYD3, COL5A3, PER1, MGAT2, TPBG, MIS18A, RHOT2, COL15A1, NUDT2, RFX1, NELFB, FGL2, FBXO31, C1QB, DTX2, FIGNL1, C2, PEX16, MRPL40, TEAD4, EHD2, CCNB1, BCL2A1, CDCA2, ARGLU1, URB2, OAS1, MAPK8IP2, AHNAK2, STAP2, PFKFB4, NUSAP1, TWF2, TTR, DKK3, CSTF1, GTPBP8, ASB1, VCL, MDK, SRRT, AMOT, DYNC2I2, DVL1, KIF7, SLC16A6, FASTKD4, FABP3, TRIM22, FHAD1, TSPYL5, STAB1, IRF2BP1, SMPD2, SSH3, KIFC1, MPC2, C19orf53, ANTXR2, CCNH, BRPF1, AGPAT2, ULK1, RUFY3, C12orf57, A2M, CDH4, CHPF, BDH1, CPNE1, WHRN, FECH, PKNOX2, CYRIA, SBF1, VSIR, PDZD2, SPRY4, IFITM2, FAM20A, CYBC1, PPP2R2D, CAD, MTA2, WDR83, UBE2S, TEX30, FZD7, MLPH, MTCL2, GPX3, ATN1, SH3RF3, PTN, STX10, FBXL7, LENG9, TNFRSF14, TUBB4B, FIS1, PPT1, CNDP1, TMEM44, CD9, APBB1, EXPH5, EDF1, OAF, C8orf48, PTBP2, VASH1, POLRMT, PIGQ, PSD3, EOMES, IL32, TMED3, MMEL1, TMEM42, TMEM117, NPIPB15, KRABD4, SPATA31G1, C1R, WDR55, PHRF1, TBC1D25, CD68, PRRT2, FXYD1, LILRA6, CD4, ABCD1, MPZ, JMJD7, COX4I1, IFT122, KIFC3, DLGAP5, CD84, ZNF346, BLTP2, HLA-DRA, TUBB2B, CHRNB1, MTHFR, RUMY1, SPATS2L, DBNDD2, ATP10A, WBP1, ACVRL1, GFRA1, ANGPTL7, HAGH, ANGPTL4, EPHA3, ATOSB, NKD1, UBE2K, CENPF, SPPL2B, ECT2, TACO1, MMACHC, IL4I1, SDF2L1, FGF17, ST8SIA2, XYLT1, IDH2, TASP1, TUBB2A, DSTN, PLXNA3, IFIT1, TUFT1, UTP3, KLHL22, MCRIP2, FCHSD1, MRPL16, FIP1L1, ZNF768, TP53TG3D, COL4A5, ZNF32, C1QC, GPATCH3, GBA2, CACTIN, NINL, SF3B6, SERPINA3, YBEY, TMA7, SMARCD1, CCDC59, CUBN, AKIRIN1, GALNT5, E4F1, NUDT1, BLVRB, MCM2, CCHCR1, JMJD8, STMN3, MED10, TRMT2A, SMPD1, SEMA3A, NOL3, IPO9, HMGB2, RPL36A, KDM5B, TNC, SLC25A42, SNX18, AKAP12, ADCK2, ABCA1, PLCB3, SCRG1, TRIM68, TRIM27, FAT1, SLC67A2, WIPI1, KCNE4, MRPS33, MCOLN2, TSPAN3, VEGFD, SPARCL1, NBEAL2, LTV1, DHFR2, ZACN, CIAO3, MADD, RASSF4, IL17RA, GMFG, KHSRP, TOE1, POLD2, TRAPPC14, NSG1, CLDN15, FEN1, RNF150, MIB1, LAMB2, LRRC32, FAM50B, CTC1, COL11A2, AARS2, MGST1, RGS11, FN1, TMEM229B, OPTN, DMAP1, RASSF1, TALDO1, PKN1, SPP1, GGA1, ETF1, FGFR1, SEMA3B, HPN, HAUS1, UCKL1, DLX5, TRIM32, EML3, DCUN1D3, MCAT, PHF19, FPGS, PLXNB3, TCF3, CCNT2, FHIP1A, ATF6B, USF2, MEMO1, ZBTB33, FSTL5, SLC31A2, DKC1, ANKHD1-EIF4EBP3, BDNF, APBB2, POLL, GRHPR, LCP1, MED8, SLC12A7, MAPK1IP1L, NDUFAF3, SPON2, HGH1, FGR, SELENON, COL1A2, TENT4A, SLC27A3, ARAP3, TMEM258, SGTA, NHSL3, FAM50A, SOX9, MICAL2, UQCRC1, ZNF398, BLOC1S4, ZBTB45, OSGIN2, SLC39A3, STIM1, IFI30, EIF2B5, ALMS1, FDCSP, TXNDC11, CDKN3, HDAC6, CARS2, MRPL4, SV2A, SLC31A1, TBC1D3L, CHST3, COL6A3, TMEM150C, PTTG1IP, LYSMD1, MAGED1, DHTKD1, TRAF4, CD79B, ZNF598, PCSK2, EEFSEC, IL17D, IQANK1, TROAP, LRWD1, CCSER2, SERTAD1, ESRRA, FRZB, L2HGDH, SUV39H1, ACACA, ESYT1, FAM131A, RAB11FIP4, PLPP7, SLC75A1, TNFSF4, ZFYVE1, GRIN2D, ZDHHC1, DCAF15, ZNF558, ELK1, ZFYVE26, ZNF543, DRG2, RBM6, EIF3CL, ZNF664, LOXL3, FIZ1, AAR2, CADPS2, CHML, MTMR6, PXDC1, LEO1, ITGA10, BCL2L12, DLG5, ELAC1, NRROS, GTF2H4, SLC35G6, ADAM17, AZI2, LARP6, TRUB2, PCSK6, SLC22A5, COL9A3, WARS1, PCDHB3, PGRMC1, PRR19, TSNAXIP1, CD74, CCM2, GAN, TSR3, PAPLN, H4C14, MAGEA6, HLA-DPB1, HSDL2, TPP2, WDR81, BTD, COL4A2, STARD4, THBS1, STRA6, MAP2K1, ABHD12, LCK, STAG3, SCYL3, LAD1, MAST2, IGFBP7, RNF168, PDAP1, BCS1L, ATG9A, MYLK, LGALS9, FREM2, ARMC5, DDR2, TNFAIP8, NAGPA, RPL12, SEC22C, TMEM51, GBP4, ABCG1, MGP, SLC2A8, RBP7, LRATD2, TSPAN33, OCA2, PIP4K2C, PRF1, TSPY10, CCDC85C, POFUT4, SLC25A11, RPL7A, EEF2, PCGF2, APOL2, BANP, BMP7, MARCHF9, COG2, TMEM187, MIEF1, PFKFB2, ATP8B1, CIITA, PCOLCE, GRIN2B, IER3, KIF2A, TIMM22, RTL8A, ZNF71, TUBB4A, TNIP2, FMOD, PFDN2, EXD2, IMP4, CYB5R2, NDRG1, LAPTM5, PRDX1, RNF113A, IL7R, OPLAH, ZNF766, BTBD18, LTAP1, SCML4, REXO4, PCK2, PGCKA1, FCGR3A, UBR2, CNPY2, IRS2, DOK4, C1S, LPL, KNTC1, TRIM13, OSCP1, IGFBP5, SREBF2, CAPN10, BET1L, CNIH3, MYO1G, IFT52, LMNB1, C1QTNF3, MKI67, BTBD2, VMA22, PYM1, RNASE1, POGK, TM2D2, ODC1, ADM, HLA-E, CTSK, PREB, SEPTIN4, AP1AR, NELL1, FGFRL1, TRAF2, UBE2C, ZFHX4, MAGEC2, PIK3CB, ALS2CL, ITIH5, DCP1B, PGAP3, TMEM250, DEF8, CFP, HLA-F, ST3GAL4, COQ8B, ACAP3, ZBTB9, USP14, C1orf122, USE1, GPN2, JAZF1, EXOSC4, SYNPO, FBXO34, KCNN4, NBL1, KPNA2, PLA2G4B, UBL7, CPNE2, SIMC1, TRPM4, B4GALT7, ZNF669, PRDM1, CHTOP, SYNE3, RPS6KA1, GINS4, SNX11, SLC66A1, ADPRM, SEMA4D, POP4, PNMA5, PIK3R6, C1orf35, VEGFA, GEMIN7, EVI5L, ZKSCAN3, IFI35, MYCBP, ERI3, CUEDC2, TMEM201, PMEL, ARPC5L, CD52, EFNB2, EID2, RPA2, UBXN6, PYGL, MUC5B, FAM193B, TRPM1, DNAJC4

Column: 43018_2025_963_MOESM11_ESM.pdf-5-Unnamed_0
Genes (5): ACLY, ALB, GAPDH, FN1, CANX

Column: 43018_2025_963_MOESM14_ESM.xlsx-ED_Fig_3i_ref_markergenesetl-Karras_Stem_like
Genes (38): ERCC5, GPX3, SDC1, NES, DUSP15, VCAN, DGKA, SLC27A3, KANK3, SIVA1, IGDCC4, NOTCH3, CEP170B, MYBL1, THYN1, FAS, GTSE1, RAP2A, MCM7, NRP1, FRRS1, ARL4C, ITGA6, RBM38, NME4, TAP1, ICAM1, DGKI, ASS1, EI24, ANGPTL2, CAD, EFNB2, SOX4, ZMAT3, FAT1, CHST3, SLC19A2

Column: 43018_2025_963_MOESM14_ESM.xlsx-ED_Fig_3i_ref_markergenesetl-Karras_Neural_Crest_like
Genes (26): KIF26B, NT5E, PRNP, TFAP2B, SEMA5A, IGSF10, CD200, AQP1, EFHD1, ABCG2, THSD7A, GFRA1, OLFML3, ELOVL5, NETO2, EMILIN1, CXXC4, SYT11, TBX3, FIBIN, RGS2, MEF2C, WNT4, HMCN1, GFRA2, MORC4

Column: 43018_2025_963_MOESM14_ESM.xlsx-ED_Fig_3i_ref_markergenesetl-Karras_Mesenchymal_like
Genes (32): BGN, PCOLCE, COL4A1, LOXL1, INHBA, LOXL2, MFAP5, COL1A2, DCN, COL4A2, FSTL1, FBN1, FAP, PDGFRB, SPARC, CTSK, COL1A1, LAMA2, PRRX1, SULF1, CDH11, SERPINF1, TGFBI, ABI3BP, COL6A2, FBN2, THY1, COL5A2, LUM, COL6A3, SLIT3, COL3A1

Column: 43018_2025_963_MOESM14_ESM.xlsx-ED_Fig_3i_ref_markergenesetl-Karras_RNA_processing
Genes (23): PRP4K, HNRNPU, SNRNP70, PRPF38B, PNISR, SON, DDX17, CCNL1, DDX5, LUC7L2, CPSF6, HNRNPH1, CCNL2, PABPN1, SRRM2, TRA2A, RBM25, SFPQ, FUS, PAN3, RBM39, SREK1, BCLAF1

Column: 43018_2025_963_MOESM14_ESM.xlsx-ED_Fig_3i_ref_markergenesetl-Karras_Antigen_Presentation
Genes (47): PSME2, USP18, GBP2, IFITM3, IFIT1, HLA-DQA1, STAT1, GBP7, GBP4, IFIT1B, TRIM25, HLA-DQA2, PSMB8, IFIT2, IFI35, STAT2, CIITA, IFIT3, HLA-DMB, B2M, TAP2, HLA-DQB2, PSMB9, HLA-DRB1, HLA-DRB4, TAP1, IRF8, GBP6, TAPBP, PSME1, HLA-DMA, IRF9, HLA-DRB3, NLRC5, XAF1, GBP1, HLA-DRB5, HLA-E, HLA-DQB1, CD74, IL12RB1, EIF2AK2, IRF7, ISG15, UBE2L6, GBP5, IRF1

Column: 43018_2025_963_MOESM14_ESM.xlsx-ED_Fig_3i_ref_markergenesetl-Karras_Stress_like_hypoxia
Genes (21): VEGFA, PDK1, BHLHE40, HK2, PFKP, ALDOA, PGAM1, PGAM4, MIF, PGK1, TPI1, P4HA1, LDHA, ATF4, FAM162A, BNIP3, PFKL, SLC2A1, HSPA9, PKM, VLDLR

Column: 43018_2025_963_MOESM14_ESM.xlsx-ED_Fig_3i_ref_markergenesetl-Karras_Melanocytic_Oxphos
Genes (17): CITED1, UQCR10, UQCRB, MITF, APOE, MLPH, DCT, COX17, PMEL, MLANA, NDUFB2, NDUFB4, TYR, SLC45A2, GPNMB, BACE2, COX7A2

Column: 43018_2025_963_MOESM14_ESM.xlsx-ED_Fig_3i_ref_markergenesetl-Wouters_Intermediate_cell_state
Genes (322): MX2, S100A2, FES, SERPINE1, H2BC21, DRAXIN, SCN1B, ABCA9, HLA-DPA1, GRID2, VIT, PCDH12, ARHGAP15, CDCP1, SPARC, CX3CL1, OLIG2, SLC25A20, VDR, APOBEC3G, COL1A2, TRABD2B, DHRS3, NAALADL2, TMEM176B, LRRN4CL, GLDC, S100A4, VSTM2B, HLA-E, OPCML, SLITRK6, PTGER4, GBP1, TRIM48, FN1, CSMD1, OAS2, TMEM59L, CSPG4, EXTL1, PCDHGA12, WNK4, MAP2K3, SSC5D, POU3F2, ZNF214, IRF2, GPC3, AMOTL1, NPPC, NT5E, OLFML3, ROPN1B, DNAH9, LGI4, TMEM25, CAVIN1, TM4SF18, GXYLT2, LIN28B, NFATC2, CPM, RLBP1, COL15A1, PPEF1, SYN1, ADGRG2, IFITM10, SERTM2, MATN2, ADORA2B, VASH1, IFIT1, HLA-B, CCDC8, CARD16, CERKL, ZNF415, LOXL2, CSRNP1, FHDC1, CPA2, LRRC15, RASAL1, STAG3, TMX4, SFRP1, LOXL3, TGFBI, BATF2, MIA, HTR7, AHNAK, RNF150, NIPAL1, RXRG, TNFRSF10C, EHF, TMEM178B, RND3, CNTNAP3, SCML4, ENPP4, HAPLN3, SPTLC3, KCNMA1, PREX1, KRT18, ITGA4, KIF5A, TF, LAMC2, KCNS1, SLC20A1, MEGF10, MGP, KCNC1, S100A10, ATL1, THBS1, CYP26A1, BTN3A2, AGMO, LYPD5, S100A16, DNASE2B, FRAS1, SERPINA3, HMCN1, IQCJ-SCHIP1, EHHADH, MT1A, ARG2, TINAGL1, PLAT, XKR5, CFI, MRPS6, TNFAIP6, SERPINA5, SNED1, LRFN5, ANGPTL4, BACE1, HLA-DRA, SARNP, THRB, SLC9A7, RGMA, INF2, PRNP, TRIM67, BST2, POMC, CRYAB, RBM47, ITIH6, NAALADL1, NRGN, PRELP, H2AC6, ID4, DLL3, KRT27, ADAMTS9, C1S, SAMD9, SRGN, LRRC32, TOM1L2, PHEX, IFITM3, XKR9, ZNF438, PPP2R2B, SLC38A1, ENDOD1, ERAP2, M1AP, TRPV2, CTSO, CTSE, TRIM51G, TSPAN7, PRKG2, CTF1, HCN1, UBA7, EPHB3, SH3GL2, PDE1C, COTL1, FXYD3, SIDT2, ADAMTS1, TAFA3, S100A3, IFIT3, NDRG4, CDK6, ZNF69, AZGP1, H2BC5, TGFA, IFITM1, ISLR, PLEKHA4, PCSK5, PLA1A, NELL1, ISG15, AXL, GALC, LRRC61, GJA5, NPR1, ZNF521, OLIG1, GBP3, COL5A2, SHISA2, PCDHA10, NAV3, ISLR2, SPATA13, GPR55, PRSS23, ZNF385D, DDX60, ZSCAN18, NELL2, MMP15, ASB9, GAS7, CD36, FAP, ZNF860, TAPBP, CDON, PEA15, KIAA0040, S100A6, RAMP1, TCAF2, PHETA2, KDR, RIN2, SOX9, HLA-DRB1, TLR5, CTSK, ZFP3, ADAMTS3, RDH5, SMCR8, MRGPRX4, UNC80, EVI2A, COL28A1, TM4SF1, GBP2, XAF1, SDC2, FRMPD4, TMTC1, OASL, ANKRD18A, LMCD1, APOL1, KIFC3, CCL17, SCHIP1, SH2D4A, PRDM16, CIITA, MEST, IFI44L, PCDH1, MT2A, BFSP1, ASB11, DMRTA2, PI15, SYTL5, ZNF662, YPEL4, F2RL1, SORBS2, CDH2, NTN4, FAM111A, SAMD4A, LRRTM4, MAP10, CASP1, MYO5C, SCRG1, STON1, MYPN, SVIL, NRP1, DNALI1, SLC17A9, ACAN, CHST1, NES, BAALC, SHROOM2, SLC37A2, SLAMF9, EHD2, CCNA1, FREM1, NGFR, STK32B, SLC5A3, NRXN3, TOX3, EBF3, OAS1, DDX43

Column: 43018_2025_963_MOESM14_ESM.xlsx-ED_Fig_3i_ref_markergenesetl-Wouters_Mesenchymal_like_cell_state
Genes (1663): GPX7, MYO7B, HLA-DRB1, IL15, ADAMTS5, MNX1, APOA1, TNN, GFAP, TTC9, ATAT1, SYCP2, BCAR1, ALCAM, FOXA1, FAM131B, SLC7A14, FAM171A1, APLN, C6orf141, NUAK2, FGF7, VWA7, SLC25A37, DRAP1, TEK, SMTN, BST1, SLC30A4-AS1, IFITM1, DMD, COLEC12, ITGB1, NGF, PKIG, C5orf46, PCDHGA1, FAT3, CFAP299, PPP2R5B, HMGA1, ASTN1, EFEMP1, ARL14, GBP4, GZMM, NEGR1, IL11, VAT1L, PMAIP1, GULP1, DIXDC1, HLA-DPB1, ARHGAP22, FGF2, AHRR, ANXA10, SYT1, HLA-DMA, PHEX, DRAXIN, NMNAT2, NTN4, PRKAG2, ADAMTS1, ZNF432, IFITM2, RGMB, SPOCK1, PBX1, SHOX2, ZNF804A, OSMR, CNN1, TPM1, PADI3, CDK15, CCDC152, NLGN2, PPARG, COL8A1, KRT18, AMIGO2, PDIA3, PCDHB14, TNFSF9, TM4SF1, PGPEP1, DOCK5, PODXL, NUCB2, B3GNT5, TNIP3, SMG6, GLIPR1, SOCS1, PSG2, DRD2, IMPG2, PPP4R1, PIANP, EBF2, GLIS2, PSG1, ROBO4, SMIM5, BMPER, ST8SIA4, HEG1, NID2, CARD10, AGPAT4, TIFA, TPM2, P4HB, QRFPR, IL33R, IL1B, CCDC190, PALLD, KANK2, RASSF5, TGFBR2, MEAK7, ARLN, PBXIP1, FAT1, DUSP1, ECE1, CYP2S1, MLKL, PRKCA, SPOCK3, HLA-C, CA9, ROS1, PAMR1, PDE5A, GPC1, TINAGL1, RTN4, GPCPD1, ARHGAP4, ZBTB4, TMEM184A, TFEC, CEACAM19, MMP2, TM2D2, SPARC, S100A4, HSPB7, PCDHB9, SCG2, WFDC3, CDH8, TREM1, ZBTB46, CYP27C1, SYNPO, TNS3, VNN1, KLF2, COXFA4L2, TRIO, CCDC85A, PCDHGB2, ING2, DNMBP, SELPLG, PDE1C, NAA11, EPHB2, CRABP2, PSG6, KATNAL1, SEMA3C, PLAT, MICAL2, SPACA6, NFIX, ANKEF1, SCN2A, RBP4, MAN2B2, ACTN1, TGFBI, TPM4, GCNT1, NXT2, PAQR5, PCDHB5, DYSF, HLA-E, SPANXC, SNCG, ATP2B1, RRAS, ERMN, HYI, MAP4K4, MT2A, IFNE, DMPK, HLA-B, SLC22A17, DGKD, GREM1, CNGA1, C1GALT1C1, HID1, COL27A1, PRNP, SULF2, CACNA2D4, IL32, PRRT2, AIG1, NEFL, AADAC, ITGA3, MRI1, LRRN1, SNAPC1, MYOF, SCG5, RND3, POFUT2, CSRNP1, GPR37, CUEDC1, OSCAR, VCAN, MYL12B, UBA7, DOCK2, SLC30A4, IGF2, CCR1, LYPD5, FCGRT, COL6A1, ZFP36L1, GPRC5A, SMAD3, TIAM2, ASPH, TXNDC15, TNFSF18, KRT15, TH, ACAP1, TXNIP, BTN3A3, AQP1, ATP2B4, CETP, AIM2, APOM, MYBL1, PLAUR, SLC44A5, RIGI, SELENOP, NPY4R, FAM43B, MAGED1, IL7, TMEM132A, F5, CHIC2, VEGFA, NRP1, EFEMP2, PCDHA8, SP140, KCNMA1, AXL, CD70, SCN4B, EMCN, PLEC, ZNF117, TMEM47, PLIN4, G0S2, ZNF175, CHPF, SERPIND1, NMU, WNT5A, CD1D, RTP3, GNG2, EGFR, ST6GALNAC6, PITX1, COL1A1, CHMP4A, RIN2, TMEM200A, RGS7, NEDD4, PLAAT4, MB21D2, CDA, FUT8, PDLIM5, HOXB3, VIPR1, TNFSF4, CCN1, ZC3H12A, MEDAG, CEP250, ANPEP, CAV1, MYADM, PPFIA4, SIX1, CD163L1, C3, GUCY1B1, FRMD6, ADGRE1, PCDHB8, FSCN1, ITGA4, AJUBA, MAPK13, WNT5B, ADAP2, BACE1, MAGEC2, PDGFRA, ARL4C, SEMA3F, PDCD1LG2, NNMT, ROGDI, TRERF1, ZNF385D, ACKR1, RNF152, BCL9L, ATP1B1, IGFL2, IGFBP4, ADAMTSL4, TPBG, TRIM58, PTGR1, ULBP2, VEGFC, PCDHB12, MXD4, RGCC, SRGN, CD93, PXDN, TRAM2, DHRS3, IQSEC2, UBA6, SLC35F3, IL31RA, XDH, ARHGAP23, TRPC1, CFI, ATP8B1, HLA-DMB, ANLN, TFE3, RAET1E, APLP1, B3GNT3, TAGLN, SMOX, AMOTL2, RAI14, TBC1D2, ZNF630, DPYD, PDIA4, CERCAM, IRAK2, ZNF701, ITFG1, SYTL2, CYP24A1, FJX1, COL12A1, TCIM, LANCL3, SMOC1, MMP7, IFITM10, TMEM40, ELAPOR1, OPN1SW, GOLT1A, NECTIN4, EPHA2, COX6B2, ZNF582, SNED1, SLC8A3, SLN, TMEM171, PCDHGB1, VCAM1, WBP1, ADGRF4, B9D2, ITGA5, NPY1R, ADAM19, ELL2, PDLIM1, DGKA, ZNF185, MRPS24, ITGAV, ZSCAN4, EPHA6, SEMA3E, KRT33B, DYNLRB2, CENATAC, NTM, JCAD, CACNA1A, MAP3K7CL, ACE, HLF, ITPKA, ZG16B, CREB3L1, ZDHHC2, PTPRQ, STRA6, IFFO2, GNAI2, VAMP2, CBLN2, DEGS1, ZFP57, VSIG2, CALD1, CFAP184, MMP19, PIEZO2, KLRC2, GLRX, SLC27A2, ARRDC3, BRINP2, TLR5, TTLL3, ZNF600, SLC16A4, TTC6, RNF180, NRIP1, CORO1A, SCN5A, CDH13, PCDHA7, FXYD5, FOXL1, KRT85, C1orf226, CNN2, EDNRA, TMEM132B, H4C9, SERPINB2, GTF2IRD2, CALHM2, GBP1, PTPRK, GALNT7, KLHL4, HPCAL1, TIMP1, RYR2, RTL5, FZD2, ATP9A, TFPI, IGFBP3, P3H2, CASP6, CLIP3, MGAM, GABRE, STEAP3, TBX3, PGRMC2, MVP, YPEL5, TESPA1, GRIN2A, SCARF1, SIGLEC15, CEP126, TLR3, LUZP2, LASP1, SEMA3D, PLEKHG5, DNAH11, PPP1R12A, MMP13, PLEKHN1, CCDC71L, NAV1, AKR1C3, ARSK, ROM1, ELMO1, SERINC2, PCDHB3, LAYN, PRRX1, ZNF469, ABLIM3, NIPAL4, SIRPG, IL4I1, SLC12A8, NME7, CFB, FGD6, CROT, IL15RA, SIRPB1, OVCH2, COL4A6, FAM89B, CCNG2, BNIP3, MTMR7, ZSCAN1, RTL3, LIF, PLP2, THY1, LAMB1, RSPO3, HOXA3, TIGD7, TBC1D23, TMEM255B, IGSF23, KCTD1, CFLAR, HEPH, INSYN2B, TGM1, C22orf15, MYOCD, COLEC10, SPATS2L, HLA-DPA1, STC1, NFE2, PLA2G5, LYPD6B, STK17A, IGFBP6, S1PR3, DLX2, CD36, ZHX3, CARD11, SKIL, GALNT13, MMRN2, C6orf132, KRT7, IDO1, CKAP4, COL4A5, NHERF2, AMPD3, RELN, CTF1, CASTOR1, CRISPLD2, SHISA3, RASA1, ACKR3, CALCRL, THBD, CLCF1, VGLL3, COL17A1, H2BC5, KRT14, SOX11, GRAMD2B, PCDHB16, MXRA8, BMP4, BIRC2, NINJ1, MPP4, CYLD, KRT34, DNER, ATP6V1G2, SOX9, FAM107B, SLC38A4, ALDH3B1, NAP1L2, TMEM91, LRRC15, MMP1, NECTIN2, LMOD1, FPR1, PKP3, CFH, BDKRB1, MYL12A, RAB3B, ATXN1, TMT1A, PXYLP1, FSIP1, CASP4, NALF1, NDNF, CPNE4, SH3GL3, UGGT2, HOXB5, MBOAT7, ARSJ, ADAMTS3, PLAGL1, ILK, CACNB3, GLP2R, CSF1R, DIO2, MKX, PLEKHA7, HS3ST3A1, S100A10, ADAMTS10, FZD1, SLC2A12, HSPB3, TMEM100, NHS, SSTR1, CNPY4, ID1, NEBL, PRSS35, GCSAM, ITGB4, ELMOD1, RTN1, CCBE1, TAGLN2, C1QTNF1, DDX60, CAPN2, PCDHB7, WNT16, KCNK3, LRATD1, TMSB4X, B4GALNT4, TUBA1A, TSPAN13, FBN1, NR2E3, MMP16, CD44, FSTL1, PDK1, NALCN, FLRT3, SRPX2, DDAH1, TMEM71, COL18A1, KCNN4, AOPEP, PROM2, CNIH2, BEND6, RCAN2, GATA3, IZUMO4, HRCT1, TMSB10, MZF1, CXCL3, PAWR, PGM2L1, GSAP, NOG, DNAH2, OR10A3, BCAR3, LGALS9, BLK, FBLIM1, ADAM12, TG, SSBP2, ADAM9, KLF7, ARL14EPL, DCHS2, NKX3-2, STING1, ACTG2, FOXF1, INA, SRPK3, BCO2, TMEM59L, CDH2, SDC1, PIM1, PDLIM7, GLRB, HCN4, KIAA1217, COL4A4, MYPN, COL5A1, PMEPA1, CRH, SEC14L2, CABYR, KRT6B, HHIPL2, CCL2, ADRA1D, ADAM28, PCDHB10, CD14, COL13A1, PLXNA3, HOXB8, KIAA0040, IRS1, STEAP2, EHF, PPP1R1C, PTGS2, GOLM2, DSTN, TNIP1, ARPC5, PCBP3, MSTN, PKP2, TLL1, SYNPO2, SEMA4B, DLX1, MTHFD2L, RASA3, EXT2, RGS4, CYB561, SPEG, PAK6, ITGA1, SVIL, TOR4A, STYK1, APBB1IP, S100A3, BDKRB2, PCDH9, RIN1, CLSTN2, UBE2QL1, CTSO, SUCNR1, SAMD9L, SCN8A, CDK6, HECW2, SFRP4, PDGFRB, STX1A, ST6GALNAC5, TET2, PPP1R3F, BTG2, SERTAD4, HLA-DQA2, ALPK2, ODAD2, LRCH2, NKAIN3, STAC, PRR16, SLC52A1, TBC1D8B, CYTL1, TRIM55, TSC22D1, SERPINE1, CA12, CALB2, TOM1L2, GPRASP2, PSORS1C1, NCSTN, LAT2, MEX3B, SLC9D1, CACNA2D3, BCL3, IGFN1, MUC13, FGF17, SH2D4A, RGS3, SLC43A2, DAB1, GPX8, DDR1, RUNX2, CCL5, ADORA1, FST, RASL11A, CYP4X1, MTCL1, AKAP12, FKBP1C, CDCP1, ALOXE3, PPP3CA, TGFB1, MAST4, PDGFB, DSEL, EPHB6, ALPL, SCNN1A, SYTL4, OLFML2B, BMF, TRAM1L1, COXFA4L3, PLK2, PCNX2, ASB5, COL7A1, CACNG4, SMURF2, EBF4, HDAC7, IL6ST, NXNL2, MEIS1, TMEM130, DKK1, KRT32, ELFN2, TIPE3, ZBTB18, FKBP7, TNFAIP2, GPX3, GLG1, PLPP1, PTGER2, IDUA, FKBP10, RASSF7, TRPC4, NDP, KRT19, GBP3, CYTH4, MSANTD2, S1PR1, SOAT2, AKR1B1, SLC6A6, LSP1, GPR17, CNR1, IGFBP1, CD274, SLC1A6, PSTPIP2, NFKBIA, SLC28A3, DIAPH3, NFE2L3, ISLR, DNAJB4, PCDHB11, PHF11, SVEP1, CCDC81, ATP8B4, TGM2, ZNF471, HLA-DQA1, OXTR, CYB5A, PDGFRL, POSTN, MAP9, ITGA2, PSG5, CDK14, TMEM158, VOPP1, CHRM3, NTNG1, SLC45A1, LDOC1, GALNT10, SPRED3, MAMDC2, BEST3, FOSL2, EDIL3, STX1B, TGFA, AOX1, ZNF841, ARHGEF10, BMERB1, ZSCAN16, MYH16, RUNDC3B, ACADVL, TF, PALS1, CCL26, LRP10, P2RY6, SYBU, COL5A2, STMN2, IL18, PLCXD3, FZD8, ANKRD13A, AQP3, AGRN, KMO, NDRG1, CALR, ZBTB7C, REN, F2R, BGN, KRT81, LOXL2, AKR1B10, SLCO2A1, MAP3K5, SDR42E1, TSPAN5, MOB3A, VASN, PCDHB13, TM4SF18, PRSS23, ZMAT4, STARD13, CITED2, COL1A2, KRT80, GALNT5, POU2F2, LYPD1, CIITA, EPM2AIP1, ITGA8, GLIS3, BMP1, FRMPD4, NDRG4, DCN, CHI3L2, GPR39, ZFP36, RARRES1, HSD17B2, EPB41L1, TMEM123, PPP1R13L, ATP10D, FOXC2, TAPBPL, ZNF488, TANC2, CNTNAP3B, ENG, IRF1, RHBDF2, DCBLD2, PLXNB2, CXCL2, SEC24D, IKBKE, CNTNAP3, PDE1B, KLF10, AKR1C2, SNCAIP, DCLK2, SLC9A7, TGFB1I1, GJA5, SOX15, HOXC13, ANTXR2, SULF1, TLE4, CLCA2, SPOCD1, PSD3, NPTX1, DTWD1, RBM7, CDYL2, STC2, HOXC11, CXCL8, TMEM45A, POGLUT2, P4HA1, COL15A1, TMTC3, CSPG5, ABCG2, ZNF583, EPGN, GLIS1, ZNF75D, OSR1, LRP1, LHX9, ADAMTS12, RNF224, HOXA2, ABCA6, CCN2, FPR3, NAV3, AKR1B15, BEND4, DPYSL2, C1QL1, DLG4, UAP1, NMI, PLAC8, TSHZ3, PCDH10, SPATA18, LCTL, CCRL2, FBXL2, DDX39B, CALCOCO1, CDKN1A, SLC10A3, GBE1, KALRN, COTL1, RTL8B, ZNF395, MANF, SLC22A4, CD96, EHBP1L1, TGFB2, GDF6, TRANK1, EFNB2, RAB23, REC8, HEPHL1, FAM20C, GJA1, ANXA2, SDC2, CTNNAL1, SDK1, HSD11B1, JPH2, ZNF785, LTBP2, CD151, UHRF1, FNDC4, P4HA3, TSPAN18, RAPGEF3, ZNF83, MLLT11, TP53I11, BNIP3L, SAMD14, ANGPT1, C1QTNF6, PCDHA1, SH3BGRL3, C4B, POGLUT3, MSRB3, CCDC9B, CCL7, LY6K, SLC14A1, BIRC3, FGFRL1, HIC1, MXRA5, TCEAL3, PRG4, BICC1, C1R, SCN1B, PERM1, JUN, H1-2, NMT2, PTN, ECSCR, MARCHF4, FGF1, SDC4, PTGER3, INSIG2, CUL4B, LAMC2, NPPB, SLC16A2, KCTD16, DLK2, WDR86, PDE8B, NET1, CAV2, TOX2, CD248, GABRQ, FERMT1, PSMC1, SMAGP, LMO7, SIGLEC10, BMP3, LHFPL6, CRIM1, FETUB, PLOD2, DKK3, DEPP1, EXT1, ABCB1, CDH10, TJP2, PRDM1, ROBO3, ENC1, SCARA3, JUP, SH3RF1, MUC1, LRRC49, TCF4, LAMA3, PRR5L, FLNC, EHD2, SAMD3, CAVIN1, TNFRSF25, IL33, SLIT2, CTSW, MGP, AKR1C1, PCDH18, IL6, PRTFDC1, ANOS1, KIRREL3, TRIP10, OR2W3, FEZ2, FOXL2NB, KRT83, NKX3-1, CLU, DDX47, TUSC3, PTGER1, WNT7B, CTXN1, SLITRK6, PSG11, P3H4, LIMCH1, SGCB, FOLR1, C4A, PCDHGA7, SAMD11, CADM1, ADAMTS7, RBMS3, TRHDE, ANGPTL4, TENM2, FAS, PLCB3, SAMD9, GGN, MYLK, DSE, ARHGEF28, JAM2, LTBP1, OTULINL, MTMR11, CORIN, IL1A, STMN3, SGMS2, LHX4, INPP5D, FGF14, SLC16A14, PDZD2, LRRC7, TMEM178B, LAMB3, SEMA3A, MYO1E, TIPARP, LTBP3, CLDN11, B2M, AFAP1, CHRM2, NREP, TNFRSF11B, ZNF417, LRATD2, CFAP96, DENND3, MMP24, PTPRN, RPS6KA6, NRG1, NIPAL1, ACHE, COL3A1, TCAF2, CALM2, VIT, SHC1, CACNA1C, LIFR, SERPINB7, TRIM52, TXK, ANKRD1, NLRP1, PAPPA, CCK, RRAD, TES, RRAS2, NACAD, IFITM3, MEGF6, RAC2, F3, FHL1, GADD45B, DYRK1B, SPIN1, CPA3, ABCA13, CERKL, LRRC66, PTPN22, SRI, LOXL1, CSF1, MECOM, BCAM, GPR68, ZMYND10, TWSG1, ZYX, DAW1, ZCCHC18, AMH, ALOX5AP, NLRP3, BDNF, GLT8D2, PLXNB1, PSMB9, ANKH, FSTL3, PTX3, TMSB15A, ADGRL4, TNFRSF21, PPP1R18, ENPEP, BASP1, CPA5, PID1, SLC38A2, B3GALT5, TBC1D19, IL4R, CCDC80, GPR176, PLCE1, RGS2, UBE2E3, CDH6, PPP2R2C, IL34, HSP90B1, MYH9, CGA, HAS3, CPA4, FMOD, ABCC3, LEPROT, CEMIP, CRMP1, NR2F2, RARB, SLC44A2, RGL1, SYNDIG1, NLRC5, PLIN3, NR2F1, FOXP1, OSR2, CCN4, SHC3, SCN9A, CD59, C12orf75, CSF2, FAM167A, ANXA1, IVL, CLDN9, AR, CXCL12, SPON1, MAP3K14, HTR7, SFRP1, EDN1, ZNF239, RBM24, DRAM1, B3GNT4, RTL8C, CLEC3B, ANK1, CACNA2D1, IGSF1, SYTL3, GPRC5C, HSF2BP, PAM, CDC42EP4, CADM3, NBPF10, HIVEP3, FOLR3, ZNF347, COL21A1, SLC2A1, FLT1, CD7, COL6A2, MICALL2, RUNX1, VAV2, HS6ST3, FOSB, KLF17, ITGB5, ICOSLG, FUT2, PCED1B, KRT9, B4GALNT1, PADI1, PTGFR, PDGFC, ARHGDIB, KRT16, NTRK2, FAM3C, PSG9, PIK3IP1, GFRA1, TTC7A, SYCP2L, SLC4A3, SLC4A8, SOX21, NCEH1, MAN1A1, ATP2C2, SERPINB8, DNM1, SH3BP4, BEX1, LDHA, PTPRF, THSD4, FPGT-TNNI3K, ACSM4, LRP1B, RIMS1, PITPNM2, NDC80, STIM2, ECM2, TMEM154, LAMA5, RHPN2, SECTM1, GAS6, CLSTN3, HLA-DQB1, NECTIN3, PRAG1, PODNL1, TNFRSF9, AVPR2, HRH1, PURG, BMAL2, RAB27B, ANKRD55, SELL, NETO1, PRSS12, CYP3A5, KIAA0753, LACC1, UNC5C, GDF5, CATSPER1, EREG, DPY19L2, ARL4D, DRC12, NIPSNAP3A, CALHM5, IL1R1, FOXG1, PVR, DNAH5, AREG, CHPF2, TRPC6, CACNG7, FLNB, ERAP2, DLC1, PROCR, APBB2, INHBA, P4HA2, GALNT6, SYNJ2, IL12RB1, CDC42EP2, ITM2B, PXDNL, AKNAD1, ITGBL1, CNTNAP1, ABI3BP, MAP1A, F2RL2, CSMD3, GDA, AURKC, NIBAN2, WT1, CSMD2, VGLL2, IL7R, PAPPA2, NPBWR1, C1QTNF3, FAP, KCNK1, ADAMTS15, SOCS5, ITGA11, EVI2B, INHBB, MGLL, HLA-DRA, PCDHB6, RNF217, LPAR4, MCFD2, ILDR1, TUFT1, ZEB1, ACOX2, PARM1, MCUB, SGCE, CDH11, THBS1, MSLN, NOL4L, NEK10, FOXC1, KSR2, WNK4, OTOR, VCL, CACNG8, PHETA1, ADAMTSL1, DPF3, VWDE, KISS1, TAPBP, KCNK6, IKBIP, NIM1K, IRAG1, HLA-DRB5, CD34, ADGRF1, COL6A3, B4GALT1, LPAR1, FAT4, TAX1BP3, TNFSF15, PLXNA4, WFDC10B, PLCXD2, EPHA1, HS3ST3B1, OSBPL3, ZNF528, DCHS1, DCBLD1, ESAM, HOXA5, CA5B, PTPRN2, LRRC17, DAP, EBI3, IGFBP5, EXOC3L1, PTPRO, NGEF, ALS2CL, MYL6, MMP10, SIDT2, KRT8, NID1, MMD, CAMK2B, NR3C1, MAML2, ESM1, GPC6, QSOX1, C5orf15, KRTAP2-3, ARHGAP29, CDH4, PTGIR, GRM8, AGTR1, ADGRB2, SPDL1, BMP2, FOSL1, AHR, CHST15, TSPAN2, FBN2, PPIC, B3GAT2, S100A2, MSR1, TNFAIP8, HCN1, PLAU, CASQ1, PHLDB2, ADAMTS6, PRICKLE1, CARD6, PRSS3, MFSD1, KRTAP1-5, GBP2, ERRFI1, FN1, KCTD11, CLEC2B, PINLYP, HBEGF, NEXN, LOX, ADCY7, TTC29, CKAP2L, ZFPM2, OCIAD2, CCDC7, ELK3, TUBA4A, C1QTNF2, OR2L13, APOL3, CDH24, TRIM22, AFP, ISLR2, THRB, TNS2, F2RL1, SP6
